Gene lists read by software from the paper's tables and supplementary files (Rummagene). Names were converted to human gene symbols, whatever the organism studied; row order is not kept.

Genes (16): DKK2, DKK3, HIC1, HNF1B, HS3ST2, OPCML, PCDH10, RASSF1, RUNX3, SFRP1, SFRP2, SPARC, TMEFF2, UCHL1, WIF1, WT1
Column: oncotarget-07-35313.nxml--Gene
Caption: methylation in the promoters of Apc, p14arf, p16ink4a and hMLH1 genes in HCT116 and HT**2**  Methylation changes in the promoters of various genes using the Human Colon Cancer DNA Methylation PCR ArrayHypDKK2DKK3HIC1HNF1BHS3ST2OPCMLPCDH10RASSF1RUNX3SFRP1SFRP2SPARCTMEFF2UCHL1WIF1WT1

Paper: PMC5085231
